Paper: PMC5896995
Source: Rummagene, which extracts columns of genes from supplementary tables. Genes are given as human symbols even where the study used another organism, and not in the table's order.

Column: pone.0195761.s011.xlsx-S11-Unnamed_1
Caption: The CNV analysis of the entire set of CZECANCA target genes is provided in **S11 Table**  Results of CNV analysis performed in two validation sets consisting of four runs from Laboratory 1 (116 samples prepared using the ultrasound DNA fragmentation on Covaris) and four runs from Laboratory 3 (125 other samples prepared using the enzymatic DNA cleavage by Fragmentase).To estimate number of false positive (FP) and false negative (FN) samples, data for CNV analysis of Coriell Institute reference samples (Coriell; 10 samples analyzed in Laboratory 1 and prepared using the ultrasound DNA fragmentation on Covaris) were added. The values in cells represent differences of CNV scores for a given cell (i.e. sample in the coordinate) from the median value of signals from particular sample group (i.e. Coriell—columns Q-Z, Laboratory 1—columns AB-EM, Laboratory 3—columns EO-JI) in a given CNVkit_bin_set_coordinate (column A). Values in cells showing individual analyzed samples from particular sample group exceeding the given CNVkit threshold value for deletion (<-0,6) and duplication (>0,45) are highlighted as red and green cells, respectively. The columns C-O provide several aggregated metrics, that include number of individual samples in which deletion (columns G-I), duplication (J-L), or deletion+duplication (M-O) was found in a given coordinate in particular sample group. Columns C-E enable identification of non-informative bin sets with suspected false positive (FP) signals (indicated by the value = 1) that include regions on X chromosome called in male samples as deletions (highlighted in blue in column B), regions with insufficient coverage or containing pseudogenes (highlighted in orange and yellow, respectively; in column B), or bin sets containing the improbable number of deletions+duplications exceeding the 4% of analyzed samples in a particular sample group.(XLSX)  Click here for additional data file
Genes (221): ABRAXAS1, ABRAXAS2, AIP, ALK, APC, APEX1, ATM, ATMIN, ATR, ATRIP, AURKA, AXIN1, BABAM1, BABAM2, BAP1, BARD1, BLM, BMPR1A, BRAP, BRCA1, BRCA2, BRCC3, BRIP1, BUB1B, CASP8, CCND1, CDC73, CDH1, CDK4, CDKN1B, CDKN1C, CDKN2A, CEBPA, CEP57, CHEK1, CHEK2, CLSPN, CSNK1D, CSNK1E, CWF19L2, CYLD, DCLRE1C, DDB2, DHFR, DICER1, DMC1, DNAJC21, DPYD, EGFR, EMSY, EPCAM, EPHX1, ERCC1, ERCC2, ERCC3, ERCC4, ERCC5, ERCC6, ESR1, EXO1, EXT1, EXT2, EYA2, EZH2, FAAP24, FAN1, FANCA, FANCB, FANCC, FANCD2, FANCE, FANCF, FANCG, FANCI, FANCL, FANCM, FBXW7, FH, FLCN, GADD45A, GATA2, GPC3, GRB7, HELQ, HNF1A, HOXB13, HRAS, HUS1, KAT5, KCNJ5, KIT, KLC1, LIG1, LIG3, LIG4, LMO1, LRIG1, MAX, MCPH1, MDC1, MDM2, MDM4, MEN1, MET, MGMT, MLH1, MLH3, MMP8, MPL, MRE11, MSH2, MSH3, MSH5, MSH6, MSR1, MUS81, MUTYH, NAT1, NBN, NCAM1, NELFB, NF1, NF2, NFKBIZ, NHEJ1, NSD1, OGG1, PALB2, PARP1, PCNA, PHB1, PHOX2B, PIK3CG, PLA2G2A, PMS1, POLB, POLD1, POLE, POLR1G, PPM1D, PREX2, PRF1, PRKAR1A, PRKDC, PTCH1, PTEN, PYROXD1, RAD1, RAD17, RAD18, RAD23B, RAD50, RAD51, RAD51AP1, RAD51B, RAD51C, RAD51D, RAD52, RAD54B, RAD54L, RAD9A, RB1, RBBP8, RECQL, RECQL4, RECQL5, RET, RFC2, RFC4, RHBDF2, RNF146, RNF168, RNF8, RPA1, RUNX1, SDHAF2, SDHB, SETBP1, SETX, SHPRH, SLX4, SMAD4, SMARCA4, SMARCB1, SMARCE1, STK11, SUFU, TCL1A, TELO2, TERF2, TERT, TLR2, TLR4, TMEM127, TOPBP1, TP53, TP53BP1, TSC1, TSC2, TSHR, UBE2A, UBE2B, UBE2I, UBE2V2, UBE4B, UIMC1, VHL, VRK2, WRN, WT1, XPA, XPC, XRCC1, XRCC2, XRCC3, XRCC4, XRCC5, XRCC6, ZNF276, ZNF350, ZNF365

Column: pone.0195761.s002.xlsx-S2-S2_Table_Regions_of_interest_with_low_coverage_20X_The_average_coverage_is_the_mean_from_10_randomly_selected_samples
Caption: Methods. The remaining low-covered regions were GC-rich regions with mean GC content of 76.88% (**S2 Table**)  Regions of interest with low coverage ≤20X.The average coverage is the mean from 10 randomly selected samples.(XLSX)  Click here for additional data file
Genes (12): ATMIN, CDKN1C, CHEK2, DHFR, FANCE, MDC1, NF1, NFKBIZ, POLE, RECQL4, RET, TERT

Column: pone.0195761.s010.xlsx-S10-Unnamed_1
Caption: Network (EMQN; www.emqn.org). This external quality assessment showed a 100% sensitivity of variant detection (**S10 Table**)  Variant consensus analysis report from EMQN (NGS pilot 2016) for CZENCANCA sequencing of a reference sample.(XLSX)  Click here for additional data file
Genes (120): ABRAXAS2, AIP, ALK, APC, APEX1, ATM, ATMIN, ATR, AURKA, AXIN1, BABAM2, BARD1, BIVM-ERCC5, BLM, BMPR1A, BRCA1, BRCA2, BRIP1, BUB1B, CASP8, CDH1, CDKN1B, CDKN1C, CEP57, CHEK1, CLSPN, CWF19L2, DCLRE1C, DDB2, DHFR, DPYD, EGFR, EPCAM, EPHX1, ERCC6, ESR1, ESR2, EXO1, FAN1, FANCA, FANCD2, FANCE, FANCI, FANCL, FANCM, GATA2, GRB7, HELQ, HNF1A, HOXB13, HRAS, KCNJ5, LIG1, LIG4, LMO1, LRIG1, MCPH1, MDC1, MEN1, MGMT, MLH1, MLH3, MPL, MSH3, MSH6, MSR1, MUS81, NCAM1, NELFB, NF1, NFKBIZ, NSD1, PARP1, PIK3CG, POLE, PREX2, PRF1, PRKDC, PTCH1, PTTG2, RAD17, RAD18, RAD23B, RAD54B, RAD54L, RECQL4, RECQL5, RET, RFC2, RFC4, RHBDF2, RNF168, RNF8, RPA1, SDHB, SETBP1, SETX, SHPRH, SLX4, SMARCA4, TCL1A, TELO2, TERT, TLR2, TMEM127, TOPBP1, TP53, TP53BP1, TSC1, TSC2, TSHR, UIMC1, WRN, XPC, XRCC1, XRCC3, XRCC4, XRCC5, XRCC6, ZNF365
